Source: Rummagene, which extracts columns of genes from supplementary tables. Genes are given as human symbols even where the study used another organism, and not in the table's order.

Genes (6): TFEB GAPDH ACTB DGAT1 PPARGC1A PNPLA2
Column: Data_Sheet_1.docx-0-Gene
Caption: were designed by Primer Express software (Applied Biosystems Inc.) and sequences are summarized in **Supplementary Table 1**  Click here for additional data file

Paper: PMC8861084
